Paper: PMC8898430
Gene lists read by software from the paper's tables and supplementary files (Rummagene). Names were converted to human gene symbols, whatever the organism studied; row order is not kept.

Column: 12964_2022_Article_830.nxml--Genes
Caption: for 40 s. Primer suquences we used for real-time PCR were listed in Table **3**  Primer sequences for real-time PCRFASNACACAFABP3DGAT1SREBP1AMPKCSNS1CSN2WAPPCG-1αPrlRPIPBCATGPTGOTASCT2ASCT1xCTCAT2CAT14F2hcLAT2ACTIN
Genes (12): ACACA, CSN2, DGAT1, FABP3, FASN, GPT, LAT2, PIP, SLC1A4, SLC1A5, SLC7A11, SREBF1
